Gene lists read by software from the paper's tables and supplementary files (Rummagene). Names were converted to human gene symbols, whatever the organism studied; row order is not kept.

Genes (6): CASP3, CASP7, CXCL8, IL6, TIMP1, UNC5B
Column: fimmu-11-589188.nxml--Unnamed_0
Caption: differentiation and function, as TIMP-1 (r= 0.37, p=0.019) and WISP-1 (r= 0.62, p=0.002) ( **Table 2**)  Correlation between Granzyme B (GrB) mRNA expression in visceral adipose tissue (VAT) and features of local inflammation in obese subjects (n= 85)UNC5BIL8IL6TNF αMIP1αMIP2TIMP1WISP-1CASP3CASP7HIF1a

Paper: PMC7708321
